Source: Rummagene, which extracts columns of genes from supplementary tables. Genes are given as human symbols even where the study used another organism, and not in the table's order.

Genes (13): ANAPC2, ANTXR1, ARFGEF2, ARMCX3, BAZ1B, BNIP2, HELZ, MTMR9, NHSL3, PSME3, RSPO1, TYRO3, ZNF148
Column: LSA-2024-02603.nxml-Table_3-Key_driver_gene

Genes (13): A4GALT, ARMCX3, BAD, C1QTNF3, INO80D, MIGA1, NMT1, PSME3, SPART, TRIP12, UBR1, YME1L1, ZNF148
Column: LSA-2024-02603.nxml-Table_4-Key_driver_gene

Genes (8): A4GALT, BAD, C1QTNF3, MIGA1, PSME3, TRIP12, UBR1, ZNF148
Column: LSA-2024-02603.nxml-Table_5-Gene_symbol

Paper: PMC11068934
